Paper: PMC12670770
Source: Rummagene, which extracts columns of genes from supplementary tables. Genes are given as human symbols even where the study used another organism, and not in the table's order.

Column: 12882_2025_Article_4619.nxml-Table_6-Unnamed_0
Genes (21): DDAH1 DGKH DNM1L FGF13 GFPT1 IGF1 KLF6 MAPK1 NOD2 NSA2 PIK3R1 PPARGC1A PPP1R8 PTGS1 RAPGEF5 SEMA3A SMURF2 SPARC STAT5A THBS1 UCP3

Column: 12882_2025_Article_4619.nxml-Table_7-Node1
Genes (8): CREB1 DNM1L FGF13 IGF1 MAPK1 PIK3R1 PPARGC1A SPARC

Column: 12882_2025_Article_4619.nxml-Table_7-Node2
Genes (8): IGF1 MAPK1 PIK3R1 PPARGC1A SPARC STAT5A THBS1 UCP3
